Paper: PMC11154364
Source: Rummagene, which extracts columns of genes from supplementary tables. Genes are given as human symbols even where the study used another organism, and not in the table's order.

Column: cimb-46-00087.nxml-Table_1-RBP
Genes (14): PUM2 MOV10 TIAL1 HNRNPC TAF15 ALKBH5 PTBP1 EWSR1 SRSF1 TIA1 ZC3H7B CAPRIN1 FUS QKI
